Source: Rummagene, which extracts columns of genes from supplementary tables. Genes are given as human symbols even where the study used another organism, and not in the table's order.

Genes (1438): AAMDC, AAMP, AARS1, ABCF1, ABI1, ACAA2, ACADM, ACAT2, ACIN1, ACLY, ACO2, ACOT13, ACOT7, ACP1, ACTN1, ACTN4, ACTR3, ACY1, ACYP1, ADA, ADD2, ADH5, ADI1, ADISSP, ADK, ADO, ADRM1, ADSL, ADSS2, AFTPH, AGFG1, AGMAT, AGR2, AHCTF1, AHCY, AHNAK, AHNAK2, AHSA1, AIMP1, AIP, AK1, AK2, AK3, AKAP12, AKAP13, AKR1A1, AKR1B1, AKR1B10, AKR1C2, AKR1C3, AKT1S1, ALCAM, ALDH1A1, ALDH1B1, ALDH2, ALDH3A1, ALDH9A1, ALDOA, ALYREF, ANP32A, ANP32B, ANP32E, ANXA1, ANXA2, ANXA3, ANXA4, ANXA5, ANXA6, ANXA7, ANXA8L1, APEH, APEX1, API5, APIP, APRT, ARCN1, ARF1, ARFGAP2, ARFGAP3, ARHGAP17, ARHGDIA, ARID1A, ARK2N, ARL2BP, ARL3, ARL6IP4, ARPC2, ARPC3, ARPC4, ARPC5, ARPC5L, ARPP19, ARSA, ARSB, ASAH1, ASDURF, ASPH, ASPSCR1, ATIC, ATOX1, ATP5F1B, ATP5F1D, ATP5IF1, ATP6V1E1, ATP6V1F, ATP6V1G1, ATP7B, ATRX, ATXN2, ATXN2L, BACC1, BAG1, BAG2, BAG3, BAG5, BAG6, BAIAP2L1, BANF1, BASP1, BCAM, BCAR1, BCAT1, BCAT2, BCCIP, BCL9L, BCLAF1, BICD2, BID, BIN1, BLMH, BLVRB, BOD1L1, BOLA1, BOLA2B, BORCS6, BRD4, BTF3, BTF3L4, BUB1B, BUB3, BZW1, BZW2, C11orf98, C12orf57, C15orf40, C19orf33, C1QBP, C1orf35, C1orf52, C9orf78, CA2, CAB39, CACYBP, CALB2, CALD1, CALM3, CALML5, CALR, CALU, CAND1, CANX, CAP1, CAPG, CAPNS1, CAPRIN1, CAPZA1, CAPZA2, CAPZB, CARHSP1, CASC3, CASP14, CAST, CAT, CAVIN1, CAVIN2, CBFB, CBR1, CBR3, CBX1, CBX3, CBX5, CCDC12, CCDC124, CCDC141, CCDC25, CCDC43, CCDC50, CCDC6, CCDC86, CCDC91, CCDC97, CCS, CCT2, CCT3, CCT4, CCT5, CCT6A, CCT7, CCT8, CD2AP, CD2BP2, CD44, CD99, CD99L2, CDC26, CDC37, CDC42EP4, CDC5L, CDCA3, CDKN1B, CDV3, CENPF, CEP170, CEP43, CES1, CETN2, CFAP36, CFDP1, CFL1, CFL2, CHCHD3, CHCHD4, CHCHD5, CHLSN, CHMP1A, CHMP1B, CHMP2A, CHMP2B, CHMP3, CHMP4A, CHMP4B, CHMP5, CHORDC1, CIAPIN1, CIRBP, CKB, CKS1B, CLIC1, CLIC4, CLINT1, CLIP1, CLIP2, CLNS1A, CLTA, CLTB, CLTC, CMBL, CMPK1, CNDP2, CNN2, CNN3, CNOT12, CNOT3, CNPY2, CNPY3, CNPY4, CNTN1, COA4, COA7, COIL, COL5A2, COMMD3, COPB2, COPE, COPRS, COPS2, COPS4, COPS5, COPS7A, COPS8, COQ9, CORO1C, COTL1, COX4I1, COX5A, COX5B, COX6B1, CPLX2, CPPED1, CPSF6, CREBBP, CREG1, CRIP1, CRIP2, CRK, CRKL, CRYZ, CS, CSDE1, CSRP1, CSRP2, CST3, CSTA, CSTB, CSTF2, CSTF2T, CTCF, CTNNA1, CTNND1, CTSA, CTSB, CTSC, CTSD, CTSL, CTTN, CUTA, CUTC, CWC15, CYB5B, CYCS, CYRIB, CZIB, DAG1, DAP, DAZAP1, DBI, DBN1, DBNL, DCBLD2, DCD, DCDC2, DCTD, DCTN1, DCTN2, DCTPP1, DCUN1D1, DDAH1, DDAH2, DDB1, DDB2, DDT, DDX17, DDX19A, DDX21, DDX23, DDX3X, DDX42, DDX46, DEK, DENR, DFFA, DHFR, DHX15, DIABLO, DIDO1, DLD, DLGAP4, DLST, DNAJA1, DNAJB1, DNAJB11, DNAJC8, DNAJC9, DNASE2, DNLZ, DNPH1, DOHH, DPP3, DPP7, DPY30, DPYSL2, DSG2, DSTN, DTD1, DUSP23, DUSP3, DUT, DYNC1I2, DYNC1LI1, DYNC1LI2, DYNLRB1, ECH1, ECHS1, EDF1, EEA1, EEF1A2, EEF1B2, EEF1D, EEF1E1, EEF1G, EEF2, EFHD2, EGFR, EHBP1, EHBP1L1, EHD2, EIF1, EIF1AD, EIF1AX, EIF2A, EIF2AK2, EIF2S1, EIF2S2, EIF3A, EIF3B, EIF3C, EIF3G, EIF3J, EIF3K, EIF3M, EIF4A1, EIF4B, EIF4EBP1, EIF4G1, EIF4G2, EIF4H, EIF5, EIF5A, EIF5B, EIF6, ELOB, ELOC, EMD, EML4, ENAH, ENO1, ENO2, ENO3, ENSA, ENY2, EPB41L1, EPB41L2, EPDR1, EPN1, EPS15, EPS15L1, EPS8L2, ERBIN, ERC1, ERH, ERICH5, ERO1A, ERP29, ERP44, ERVK3-1, ESD, ETFA, ETFB, EWSR1, EXOSC3, EXOSC6, EZR, FABP5, FADD, FAH, FAHD1, FAHD2A, FAM107B, FAM114A1, FAM120A, FAM50A, FBLIM1, FDX1, FEN1, FGF2, FHL1, FIP1L1, FKBP10, FKBP15, FKBP1A, FKBP2, FKBP3, FKBP4, FLNA, FLNB, FLYWCH2, FNBP1L, FNBP4, FNTA, FOXK1, FSCN1, FTH1, FTL, FUBP1, FUCA2, FUS, FXN, FXR1, G3BP1, G3BP2, G6PD, GAA, GABARAPL2, GALM, GALNS, GANAB, GAPDH, GARS1, GATC, GATD3, GCC2, GCLC, GCLM, GCSH, GDI1, GDI2, GFUS, GGCT, GGH, GID8, GIGYF2, GINS3, GINS4, GIPC1, GIT1, GJA1, GLA, GLDC, GLO1, GLOD4, GLRX, GLRX3, GLRX5, GLUD1, GMFB, GMNN, GNS, GOLGA3, GOLGA4, GOLGB1, GON7, GORASP2, GOT1, GOT2, GPALPP1, GPI, GPKOW, GPRIN3, GRB2, GRHPR, GRIPAP1, GRN, GRPEL1, GRSF1, GSKIP, GSN, GSPT1, GSR, GSS, GSTO1, GSTP1, GTF2E1, GTF2F1, GTF2I, H1-2, H1-3, H1-5, H2AX, H2AZ2, H2BC13, H3C13, H4C16, HAGH, HAUS8, HCFC1, HDDC2, HDDC3, HDGF, HDGFL2, HDGFL3, HDLBP, HEBP1, HEBP2, HEXA, HEXB, HEXIM1, HGD, HGS, HIBADH, HINT1, HINT2, HMBS, HMGA1, HMGA2, HMGB1, HMGB2, HMGB3, HMGN1, HMGN2, HMGN3, HMGN5, HMOX1, HNRNPA0, HNRNPA1, HNRNPA2B1, HNRNPA3, HNRNPAB, HNRNPC, HNRNPD, HNRNPDL, HNRNPF, HNRNPH1, HNRNPH3, HNRNPK, HNRNPM, HNRNPR, HNRNPU, HNRNPUL1, HOOK3, HP1BP3, HPCA, HPRT1, HS1BP3, HSBP1, HSD17B10, HSP90AA1, HSP90AB1, HSP90B1, HSPA1B, HSPA2, HSPA4, HSPA5, HSPA8, HSPA9, HSPB1, HSPBP1, HSPD1, HSPE1, HSPH1, HTATSF1, HYOU1, HYPK, IDH1, IDI1, IFT25, IGBP1, IK, IKBKG, IL18, ILF3, INF2, IPO5, IPO7, IQGAP1, IRF2BP2, IRS4, IST1, ISY1, ITPA, IWS1, JMJD6, JPT1, JPT2, KHDRBS1, KHSRP, KIAA1143, KIDINS220, KLC1, KPNB1, KRAS, KRT18, KTN1, KYNU, LACTB2, LAGE3, LAMB1, LAMP1, LAMP2, LAMTOR5, LANCL1, LARP1, LARP4, LASP1, LBH, LBR, LDHA, LDHB, LEO1, LGALS1, LGALS3, LGMN, LIG1, LIMD1, LIMS1, LMCD1, LMNA, LMNB1, LMNB2, LPP, LRPAP1, LRPPRC, LRRC20, LRRFIP1, LRRFIP2, LSM1, LSM12, LSM14A, LSM2, LSM3, LSM5, LSM6, LSM8, LTA4H, LTV1, LUC7L2, LUC7L3, LYPLA1, LYSMD2, LZIC, LZTFL1, MACF1, MAGED2, MAN2B1, MANF, MAP1A, MAP1B, MAP4, MAP7, MAP7D1, MAP7D2, MAPK1IP1L, MAPRE1, MARCKS, MARCKSL1, MAT2A, MAT2B, MATR3, MAVS, MAX, MCFD2, MCM2, MCM6, MCTS1, MDC1, MDH1, MDH2, ME1, ME3, MEMO1, MEPCE, MESD, MFAP1, MIEN1, MIER1, MIF, MIX23, MKI67, MKLN1, MLPH, MNAT1, MPST, MRE11, MRPL12, MRRF, MSH6, MSN, MTDH, MTPN, MTUS1, MVP, MXRA7, MYCBP, MYDGF, MYH14, MYH9, MYL12A, MYL6, MYO1E, NAA10, NACA, NAGLU, NAMPT, NANS, NAP1L1, NAP1L4, NAPA, NARS1, NASP, NAXE, NBDY, NCOR2, NDE1, NDUFS6, NDUFV2, NEDD8, NELFA, NELFE, NENF, NES, NFU1, NHERF1, NHERF2, NIF3L1, NIFK, NIT2, NLN, NME1, NME2, NOAZFP, NOL3, NOLC1, NONO, NOP2, NPC2, NPEPPS, NPM1, NQO1, NQO2, NR3C1, NRCAM, NSFL1C, NSUN2, NUBP1, NUCB1, NUCB2, NUCKS1, NUCLEOLIN, NUDC, NUDCD2, NUDT1, NUDT5, NUDT9, NUFIP2, NUMA1, NUP153, NUP214, NUP37, NUP50, NUP62, NUTF2, OCLN, OGFR, OPTN, OTUB1, OTUD6B, OXSM, OXSR1, P4HB, PA2G4, PABPC1, PABPC4, PACSIN2, PAF1, PAFAH1B1, PAFAH1B2, PAFAH1B3, PAICS, PAIP1, PAIP2, PALLD, PAPOLA, PARG, PARK7, PAWR, PBDC1, PCBD1, PCBP1, PCBP2, PCLAF, PCM1, PCMT1, PCNA, PCNP, PDAP1, PDCD5, PDCD6, PDCD6IP, PDCL3, PDIA3, PDIA4, PDIA6, PDLIM1, PDLIM2, PDLIM5, PDLIM7, PDS5A, PDXDC1, PDXK, PDZD11, PEA15, PEBP1, PEF1, PELP1, PEPD, PEX19, PFDN1, PFDN2, PFDN4, PFDN5, PFDN6, PFN1, PFN2, PGAM1, PGD, PGK1, PGLS, PGM1, PGP, PHF5A, PHPT1, PIN1, PIN4, PIR, PKM, PLBD2, PLEC, PLIN3, PLOD2, PLPBP, PLS3, PNN, PNP, PNPO, POLD3, POLDIP3, POLE3, POLE4, POLR1G, POLR2A, POLR2D, POLR2H, POLR2I, PPA1, PPAT, PPIA, PPIB, PPID, PPIE, PPIF, PPIL3, PPM1G, PPP1R11, PPP1R12A, PPP1R12C, PPP1R14A, PPP1R14B, PPP1R2, PPP1R7, PPP1R8, PPP2R1A, PPP3CA, PPP3R1, PPP4C, PPP4R2, PPP4R3B, PPP5C, PPP6R3, PPT1, PQBP1, PRCP, PRDX1, PRDX3, PRDX4, PRDX5, PRDX6, PREP, PRKCSH, PRMT5, PROCR, PROSER2, PRPF40A, PRRC2A, PRRC2C, PSAP, PSAT1, PSIP1, PSMA1, PSMA2, PSMA3, PSMA4, PSMA5, PSMA6, PSMA7, PSMB1, PSMB2, PSMB3, PSMB4, PSMB5, PSMB6, PSMB7, PSMC1, PSMC2, PSMC3, PSMC5, PSMD1, PSMD10, PSMD11, PSMD12, PSMD13, PSMD2, PSMD3, PSMD4, PSMD5, PSMD6, PSMD7, PSMD8, PSMD9, PSME1, PSME2, PSME3, PSME3IP1, PSPC1, PSPH, PTBP1, PTER, PTGES3, PTGR1, PTMA, PTMS, PTPN12, PTPRJ, PTRHD1, PUDP, PUF60, PXN, PYCARD, PYGB, PYGL, PYM1, QNG1, RAB11A, RAB1B, RABEP1, RABEP2, RACK1, RAD23A, RAD23B, RAI14, RALY, RAN, RANBP1, RANBP2, RANBP3, RANGAP1, RAP1B, RAP1GDS1, RBBP5, RBM10, RBM12, RBM14, RBM17, RBM25, RBM3, RBM39, RBM4, RBM8A, RBMX, RBX1, RCC2, RCN1, RCN2, RDX, REXO2, RGS10, RHOA, RIDA, RIF1, RNF113A, RNF20, RNF213, RNPEP, RPA3, RPAP3, RPE, RPIA, RPL11, RPL12, RPL13, RPL17, RPL19, RPL21, RPL22, RPL23, RPL23A, RPL24, RPL26, RPL27, RPL29, RPL3, RPL30, RPL31, RPL32, RPL35, RPL35A, RPL36A, RPL38, RPL4, RPLP0, RPLP1, RPLP2, RPS10, RPS11, RPS12, RPS14, RPS17, RPS18, RPS19, RPS20, RPS21, RPS23, RPS25, RPS28, RPS29, RPS3, RPS3A, RPS5, RPS6, RPS7, RPS9, RPSA, RRBP1, RRM1, RRP15, RRP1B, RSRC1, RTF1, RTF2, RTN4, RTRAF, RUVBL1, RUVBL2, RWDD1, S100A10, S100A11, S100A13, S100A16, S100A4, S100A6, S100A7, S100P, SAE1, SAFB, SARNP, SARS1, SART1, SART3, SBDS, SCAF4, SCAF8, SCAMP1, SCP2, SCRIB, SCRN1, SDC1, SDCBP, SDF2L1, SDF4, SDHA, SDHAF4, SEC13, SEC16A, SELENBP1, SEPTIN7, SEPTIN9, SERBP1, SERF2, SERPINB1, SERPINH1, SET, SETD3, SETD7, SF1, SF3A1, SF3B1, SF3B2, SF3B3, SF3B4, SFN, SFPQ, SGTA, SGTB, SH3BGRL, SH3BGRL3, SH3GL1, SH3KBP1, SH3PXD2B, SHMT2, SHTN1, SIN3A, SIRPA, SKIC8, SKP1, SLC12A2, SLC16A1, SLC1A5, SLC3A2, SLC4A1AP, SLC4A2, SLK, SLTM, SMARCC2, SMARCE1, SMG9, SMNDC1, SMS, SNCG, SNRNP200, SNRNP70, SNRPA, SNRPA1, SNRPB, SNRPB2, SNRPD1, SNRPD2, SNRPD3, SNRPE, SNRPF, SNRPG, SNW1, SNX1, SNX12, SNX5, SOD1, SOD2, SORBS3, SORD, SP1, SPAG7, SPAG9, SPECC1, SPP1, SPTAN1, SPTBN1, SQSTM1, SRA1, SRFBP1, SRI, SRP14, SRP9, SRRM1, SRRM2, SRSF1, SRSF11, SRSF2, SRSF3, SRSF4, SRSF6, SRSF7, SRXN1, SSB, SSBP1, SSNA1, SSRP1, ST13, STAM, STAM2, STAU1, STEEP1, STIM1, STIP1, STMN1, STRAP, SUB1, SUCLG2, SUGT1, SUMO1, SUMO2, SUPT5H, SYAP1, SYNCRIP, SYNRG, SZRD1, TACC1, TACC2, TACC3, TACO1, TAF15, TAGLN, TAGLN2, TALDO1, TARS1, TATDN1, TAX1BP3, TBC1D10B, TBCA, TBCB, TCEA1, TCEAL1, TCEAL3, TCEAL4, TCOF1, TCP1, TERF2IP, TES, TESC, TFAM, TFG, TGM2, TGOLN2, THOC2, THOP1, THRAP3, TIMCC, TIMM13, TIMM8A, TIMM8B, TIPIN, TJP1, TKT, TLN1, TMA7, TMF1, TMOD3, TMPO, TMX1, TNPO1, TNS3, TOLLIP, TOM1L1, TOP2A, TOR1AIP1, TOR1AIP2, TP53BP1, TP53I3, TPBG, TPD52, TPD52L2, TPI1, TPM1, TPM2, TPM3, TPM4, TPPP3, TPR, TPT1, TPX2, TRA2B, TRAPPC12, TRAPPC3, TRIM16, TRIM25, TRIM28, TRIR, TRMT112, TSC22D2, TSN, TSNAX, TST, TTC1, TUBA4A, TWF2, TXLNA, TXN, TXN2, TXNDC12, TXNDC17, TXNDC5, TXNDC9, TXNL1, TXNRD1, U2AF2, UBA1, UBA2, UBA52, UBAC1, UBAP2, UBAP2L, UBE2A, UBE2C, UBE2G1, UBE2I, UBE2K, UBE2L3, UBE2M, UBE2N, UBE2S, UBE2T, UBE2V1, UBE2V2, UBFD1, UBQLN1, UBQLN2, UBQLN4, UBR7, UBXN1, UCHL1, UCHL3, UFM1, UGDH, UGP2, UPF3B, URI1, USP14, USP5, UTP14A, VAPA, VAPB, VASP, VBP1, VCL, VCP, VIM, VPS25, VPS26A, VPS29, VPS35, WARS1, WASF2, WASHC2A, WASL, WBP11, WBP2, WBP4, WDHD1, WDR1, WDR12, WDR13, WDR26, WDR33, WDR44, WIPF2, WNK1, WTAP, XPNPEP1, XRCC5, XRCC6, XTBD1, YAP1, YBX1, YBX3, YLPM1, YTHDF2, YTHDF3, YWHAB, YWHAE, YWHAG, YWHAH, YWHAQ, YWHAZ, ZC3H14, ZC3H15, ZC3H18, ZC3H4, ZC3HAV1, ZFAND5, ZFAND6, ZMAT2, ZMYM3, ZNF185, ZNF207, ZNF326, ZNF598, ZNF609, ZNF638, ZNRD2, ZPR1, ZRANB2, ZYX
Column: ac4c05127_si_004.xlsx-OPTI-PISA_automated_MTX_900ng-Unnamed_2

Paper: PMC11618734
